Source: Rummagene, which extracts columns of genes from supplementary tables. Genes are given as human symbols even where the study used another organism, and not in the table's order.

Genes (389): GNG11 EFEMP1 TSPAN7 ESPL1 MAPK14 ADIPOQ EYA4 CSF2RA GMIP SGCE COL15A1 SLIT2 MAP1B FMOD SLC45A4 PLOD2 UPP1 TMC4 TUBB6 ITGB5 ARHGAP28 ERCC6L GPR162 RAB31 THPO FBLN1 DENND1C RBP4 PDSS1 RAI14 LMNB2 EED CSK TEK ADH1B FZD2 BRIP1 RGS4 LAMB1 APOH NFE2L3 NCALD TGFBR1 ZBTB7A CLIC2 NR3C1 ASPN RECK CTSF ZBTB32 ZNF528 ADAMTS1 SCG5 CPA3 CTSK ADCYAP1 CDO1 RBBP4 ANK2 PIM1 PCOLCE2 GPSM2 FBLN5 WWC1 BCAT1 NID1 FEN1 LRP1 QTRT1 ABCA8 ABI3BP CCN1 TGFB2 THBS2 SNCA MEN1 COL11A1 PDE9A CLEC14A IGFBP6 C1QTNF3 FZR1 THBS1 TSC22D3 PWWP3B CITED2 CDH6 OGN CSF1R TMEM119 G0S2 ZC3HAV1 PSMD12 MS4A4A ERG LAMC1 BCL11B APOD MAP3K10 SDC2 LUM TFPI2 VIM LILRA2 TLE5 CCN2 RPS6KA2 MARCKS RAB3IL1 IGFBP4 PASK ATP13A1 CTSG CD59 COL6A3 DISC1 TJP3 TIE1 EPPK1 NRP1 C5AR1 PLVAP GSDME TIMM8A CNTNAP1 GLIPR1 RHOQ TM4SF18 COL8A2 CCR3 NDN FAM111A LRRC17 LDB2 TGFBI FCN1 CAV1 TSEN54 CDC34 CRB3 SLC22A4 AXIN2 MAP4K4 MFGE8 TRO IKBKE CNGB3 SIGLEC5 SSPN TIMP2 TNFAIP2 DHRS7 SPAG9 PRR5 CD34 COL10A1 ZNF22 TCTN1 TNFSF15 FARSA SOAT1 HLX MPO AKT3 MOXD1 NPDC1 GUCY1B1 GPX3 RGS2 SPRY1 CD93 CMA1 NPR1 F5 ACTA2 FERMT2 KIF21B F13A1 DST VWF SOCS3 CALB2 CDA C7 MMP19 EXT2 UBE2B PDE4B VAT1 PPIH GPR15 CD36 FAP NR4A3 GPNMB RAD54L ERRFI1 ZNF423 DCLRE1B KLF9 A2M LPL TIMP1 ADM APBB1 TGFB3 PSPC1 INHBA EMP3 COPS8 ENPEP HAS2 CRISPLD2 PROS1 TMC6 ANGPT2 PCYT1B LAMA4 PLXNC1 COLEC12 PDE1A CCL21 EDNRB DGKI GNA12 CTLA4 NUAK1 SLC16A7 RTN4 TYK2 RBMS1 IGFBP5 MAGEH1 SERPINE1 MAGED1 SIRPB2 DCK EWSR1 DUSP16 MYCT1 SPARCL1 CHEK1 COL1A1 CYRIA TNN EZH2 ABCA1 RHOJ TCN2 BNIP3L IL17RA DNAAF9 KCNJ15 IL1A TNFRSF14 CHERP SCG2 DCBLD2 ADARB1 SELL CKAP2 ST3GAL6 RBMS3 SMO CCBE1 SRPX RBM14 FLNC HSD11B1 MXRA7 PDPN ACTR3B DRP2 AKAP12 DNMT1 RXRA SMPD3 VCF1 ANGPTL4 MAPKAPK5 TGFB1 CORO2B PXDN LEPROT VEGFC KYNU IL1R1 F2RL3 TMEM125 ROBO4 PDGFRL RAB3B CLIC4 COL3A1 LHFPL2 NOTCH2 MEF2C TIGD3 TLR7 AKAP8 TRIM25 CDH5 CXCR4 EVC ITGB3 SPARC CTNNA3 BATF2 NPC2 PLA2R1 TGFB1I1 COL4A1 FAM53B ELMO1 EBF1 RRAD TSPAN5 ENG IL6 BCL2L14 TTF2 COL1A2 EMCN PLTP ANXA5 TMPRSS3 USP51 GRP ITGA5 STAB1 TIMP3 AOX1 NFATC4 CPVL KBTBD2 AKR1B1 PPP1R3D FCGR2A PRICKLE1 SIGLEC6 ITGA9 COL14A1 TOE1 SETBP1 BNIP3 SELP RFX5 JAM3 JAZF1 CHI3L2 DYSF LYVE1 ALAS2 FABP4 ART4 OSBPL9 PECAM1 FOLR2 RGS22 PDGFD LRRC32 COL8A1 FEZ1 YPEL4 CH25H ATP2A1 LHFPL6 AXL MMP2 TAGLN FN1 TAP1 CD200 AKTIP BAALC NTNG1 BST1 SEC23A DOK5 ANTXR2 CLC BMPR1B HECW2 GALNT10 APOLD1 TAL1 ANKRD22 CD69 SLC24A3
Column: Table2.xlsx-Sheet1-Prognostic_Genes
Caption: Click here for additional data file

Paper: PMC8802764
